Paper: PMC11179073
Source: Rummagene, which extracts columns of genes from supplementary tables. Genes are given as human symbols even where the study used another organism, and not in the table's order.

Column: mmc2.xlsx-Sheet1-Table_S1_BRAF_V600E_neo-binding_partners_Related_to_Figure_2C; mmc4.xlsx-Sheet1-Table_S3_The_distribution_of_the_averaged_neoPPI_scores_across_thyroid_skin_melanoma_and_colon_cancers_Related_to_Figure_2C; mmc6.xlsx-Sheet1-Table_S5_Median_survival_times_of_skin_melanoma_patients_and_colon_cancer_patients_with_high_and_low_levels_of_BRAF_V600E_neoPPIs_Related_to_Figure_3B; mmc6.xlsx-Sheet1-Unnamed_7; mmc7.xlsx-Sheet1-Unnamed_1
Genes (129): NTN4, ERRFI1, EIF5A2, GSK3B, AKT1, IRF2, GOT1, SLC4A5, SRSF2, RALGDS, CDK6, LATS1, PPM1D, MAPK12, E2F6, ARPC1A, CHI3L1, ERCC2, CD1D, MUTYH, DLL3, SMARCB1, JAK3, AURKA, TP53, HLA-B, ALK, EZH2, IGF1R, TEAD3, PRSS8, RASSF7, AJUBA, PPARA, NFKBIA, HK1, CCN6, CTLA4, BCL2L2, CYBB, GPC5, GNA13, MCL1, IRF6, PLCG2, OTUD7A, FOXO3, SDHB, E2F7, MAPK10, JAK1, POU2AF1, GATAD2B, PRKAB2, AURKB, RTEL1, RAB25, MAPK7, TGFBR2, PREX2, TNFRSF14, FANCL, INHBA, GUSB, NFATC1, APH1A, SMO, KEAP1, GID4, EZH1, ELF5, FANCC, STAG2, SEMA6A, ATP5F1B, FANCF, POLD1, SCG2, PPARD, SOCS1, ATG14, SEMA4F, GCK, THRA, NOS3, CDK4, TEAD4, CHD1L, SERPINB13, BCOR, TSC2, FANCE, TRIB1, ARRB2, NEFL, ASXL1, EFNA3, BABAM2, RHEB, VHL, RPL5, BTK, POLE, DIS3, MAGEA6, ACVR1B, HDAC3, PDK1, MAPK6, PIK3CG, CNKSR1, TENT5C, KRAS, NOX1, GNA11, MTOR, CD79B, CUL4B, PIAS3, ITPKB, SIRT4, PRDM1, ARAF, TEAD1, TBL1XR1, HDAC1, CCND2, WEE1, ERBB3

Column: mmc2.xlsx-Sheet1-Unnamed_1; mmc2.xlsx-Sheet1-Unnamed_10
Genes (130): GID4, MTOR, CCND2, E2F6, GOT1, NOX1, MAGEA6, PREX2, CCN6, DLL3, JAK3, HDAC3, OTUD7A, TGFBR2, E2F7, ASXL1, TEAD1, GUSB, TRIB1, NFKBIA, SDHB, GSK3B, SMARCB1, EIF5A2, ERCC2, MAPK7, FANCC, SCG2, PPM1D, RHEB, FOXO3, CD79B, PIAS3, IRF2, EFNA3, FANCL, KEAP1, JAK1, EZH2, HK1, GCK, NTN4, ERRFI1, THRA, KRAS, FANCF, PRDM1, RASSF7, ITPKB, PIK3CG, IGF1R, CHD1L, POU2AF1, NOS3, CD1D, APH1A, TNFRSF14, ATG14, MCL1, SERPINB13, PPARD, AJUBA, C3orf70, PLCG2, TEAD4, AURKA, FANCE, SLC4A5, CDK4, GNA13, SEMA6A, BCL2L2, ACVR1B, RALGDS, ELF5, GPC5, BCOR, PDK1, SEMA4F, DIS3, ATP5F1B, SIRT4, PRSS8, NFATC1, HDAC1, PRKAB2, PPARA, RTEL1, CHI3L1, STAG2, HLA-B, SRSF2, POLD1, MUTYH, LATS1, EZH1, CDK6, ERBB3, AKT1, CNKSR1, ALK, MAPK10, ARRB2, AURKB, BABAM2, BTK, SOCS1, VHL, IRF6, POLE, MAPK12, TEAD3, WEE1, INHBA, MAPK6, RPL5, RAB25, SMO, CUL4B, TSC2, CTLA4, GNA11, CYBB, ARPC1A, TP53, TENT5C, ARAF, GATAD2B, NEFL, TBL1XR1

Column: mmc2.xlsx-Sheet1-Unnamed_3
Genes (45): RHEB, TEAD3, ATG14, DIS3, GCK, GNA11, TGFBR2, KRAS, AJUBA, CYBB, MAGEA6, TENT5C, SEMA4F, POLD1, ERBB3, FANCC, MAPK12, TSC2, CD79B, ERCC2, RTEL1, TEAD4, SMO, HDAC1, NFKBIA, CCN6, MAPK7, MAPK6, SERPINB13, JAK1, PPARA, SMARCB1, ARRB2, PRDM1, GID4, SRSF2, EFNA3, MAPK10, AURKB, SEMA6A, PREX2, BABAM2, ARAF, RASSF7, FANCL

Column: mmc5.xlsx-Sheet1-Table_S4_The_multivariate_COX_regression_model_Related_to_Figure_3A
Genes (16): MAPK6, CTLA4, CDK6, NTN4, PRSS8, AURKB, INHBA, CCN6, THRA, ATP5F1B, CD79B, FOXO3, ASXL1, SMO, NOS3, CNKSR1

Column: mmc8.xlsx-Sheet1-Table_S7_Enrichment_analysis_for_BRAF_V600E_neoPPI-regulated_genes_Related_to_Figure_4
Genes (92): POLE, RASSF7, NFKBIA, NEFL, JAK1, SIRT4, ARRB2, CHI3L1, TSC2, CDK6, CYBB, RHEB, CTLA4, MAGEA6, GOT1, SERPINB13, CHD1L, NTN4, HK1, LATS1, NFATC1, SCG2, RALGDS, ERBB3, RAB25, ITPKB, PRKAB2, ACVR1B, THRA, ERCC2, BABAM2, CDK4, FANCF, INHBA, AURKB, EFNA3, ARPC1A, GPC5, ATP5F1B, CNKSR1, TNFRSF14, AURKA, SMO, TRIB1, MAPK12, NOS3, GID4, PREX2, E2F6, MCL1, IRF2, TEAD4, SLC4A5, MUTYH, CD79B, TEAD3, CCN6, SOCS1, EZH2, E2F7, GCK, BCOR, TP53, NOX1, PLCG2, SMARCB1, PRSS8, AJUBA, ALK, SRSF2, ELF5, IGF1R, POU2AF1, AKT1, ERRFI1, DLL3, BTK, ASXL1, KEAP1, FANCC, SDHB, GATAD2B, TBL1XR1, ARAF, FANCE, CD1D, SEMA6A, TGFBR2, HDAC3, GNA11, EIF5A2, JAK3
